Paper: PMC8762874 (part 1 of 2)
Source: Rummagene, which extracts columns of genes from supplementary tables. Genes are given as human symbols even where the study used another organism, and not in the table's order.

Column: 12860_2021_404_MOESM4_ESM.xlsx-DMEGs_of_72h_VS_Control-Gene_Symbol
Caption: hypomethylated and downregulated gene included SLC16A6 (log2FC = − 1.08, Δβ = − 0.101) (**Supplementary Table 3**)  Additional file 4: Supplementary Table 3
Genes (79): SLC4A4 PHF21B PLEKHB1 MAST4 SEMA3A ADAMTS2 SLC16A6 TENM2 CPE WDTC1 RARRES1 DMBX1 C6orf89 SPNS2 CREB5 MAP7 GRIN2A PTPRO CTSO CYTH1 PBX1 SLC25A19 NCKAP5 SLIT2 NOLC1 CDH10 PITPNC1 PDGFRB ATP8A2 TTLL1 MRPS18B PDE4B SH3RF1 TERT SLC26A1 IBA57 LAMP3 NECAB1 NTM SRGAP1 ATP2A3 SORCS3 GPR158 CCL2 LOXL3 HDAC9 SDC2 YPEL2 ZMAT4 NLRP1 DOK6 NGF ARID5B HLA-DQB1 JARID2 ST6GALNAC3 MCTP2 SLITRK6 LRATD2 C3 SKIDA1 PKNOX2 RGS20 HCAR1 CSDC2 GRIP1 PHGDH NRCAM HCN1 PTPRR SHANK2 EDIL3 BTBD8 IL15 SH3RF2 SH3GL2 SEL1L3 NCAM1 MITF

Column: 12860_2021_404_MOESM4_ESM.xlsx-DMEGs_of_72h_VS_Control-Ensembl_ID
Caption: hypomethylated and downregulated gene included SLC16A6 (log2FC = − 1.08, Δβ = − 0.101) (**Supplementary Table 3**)  Additional file 4: Supplementary Table 3
Genes (70): C3 LRATD2 PTPRR LOXL3 CTSO CREB5 WDTC1 SPNS2 TENM2 IBA57 PDE4B SLC25A19 MRPS18B RARRES1 MITF GRIP1 HCAR1 ST6GALNAC3 PLEKHB1 ATP2A3 ZMAT4 PHGDH C6orf89 NRCAM ADAMTS2 SKIDA1 CPE CSDC2 SH3GL2 LAMP3 SLIT2 NTM GPR158 ATP8A2 BTBD8 RGS20 NGF MCTP2 HLA-DQB1 NOLC1 NCKAP5 ARID5B SORCS3 NLRP1 PTPRO PDGFRB YPEL2 HDAC9 SH3RF2 PITPNC1 HCN1 SHANK2 DOK6 TTLL1 CDH10 SEMA3A CCL2 SEL1L3 SH3RF1 NECAB1 IL15 PKNOX2 SDC2 TERT MAST4 SLC26A1 CYTH1 SLITRK6 EDIL3 MAP7

Column: 12860_2021_404_MOESM4_ESM.xlsx-DMEGs_of_72h_VS_24h-Gene_Symbol
Caption: hypomethylated and downregulated gene included SLC16A6 (log2FC = − 1.08, Δβ = − 0.101) (**Supplementary Table 3**)  Additional file 4: Supplementary Table 3
Genes (45): NGF EDIL3 SLCO5A1 PBX1 SRGAP1 FGF2 MYC SHANK2 CPE CDK6 TMEM178B ST3GAL1 MPP4 PID1 GABRG3 STEAP1 ANKS1B RPF2 SH3RF1 PDE4B SYTL2 S1PR1 COL4A2 GRIN2A DUSP10 MITF SETBP1 PTPN13 TRANK1 ERC2 NCF2 ZNF608 NEDD4L COL5A2 SDK2 EMP1 FHOD3 CCL2 SLC22A4 HLA-DRB1 HDAC9 COL13A1 LFNG MAP7 KIAA1217

Column: 12860_2021_404_MOESM4_ESM.xlsx-DMEGs_of_72h_VS_24h-Ensembl_ID
Caption: hypomethylated and downregulated gene included SLC16A6 (log2FC = − 1.08, Δβ = − 0.101) (**Supplementary Table 3**)  Additional file 4: Supplementary Table 3
Genes (40): S1PR1 MPP4 COL13A1 PTPN13 SLCO5A1 SH3RF1 CPE MITF FGF2 COL4A2 EMP1 MAP7 FHOD3 SLC22A4 LFNG DUSP10 PID1 GABRG3 CCL2 HLA-DRB1 MYC HDAC9 KIAA1217 NEDD4L COL5A2 NCF2 SHANK2 SDK2 STEAP1 SETBP1 TMEM178B ST3GAL1 ZNF608 EDIL3 NGF CDK6 RPF2 PDE4B SYTL2 ANKS1B

Column: 12860_2021_404_MOESM3_ESM.xlsx-DMGs_of_24h_VS_Control-Gene_Symbol
Caption: were detected to be differentially expressed, including 1045 up-regulated genes and 626 down-regulated genes (**Supplementary Table 2**)  Additional file 3: Supplementary Table 2
Genes (446): NMBR TNRC18 NKAIN2 DPP4 ZNF143 PPP1R3A IKZF2 EDIL3 CNR1 RGS4 COL25A1 MPDZ EPHA3 UCP1 HCAR2 DCN WDR49 MRPS27 SBNO2 OR8J1 TPK1 POU6F2 BMF INPP5B MRPL28 RGS6 ITGB1 MDH2 GALNT1 DSC2 BARHL2 SEMA6D CHD4 ZC3H18 CAMKK2 ACVR2A RASSF3 RBM47 AGMO CALCRL SMARCD1 LDLR SP1 ZNF784 DIP2B PLA2G4A C8orf34 CXCL3 EPHA6 ITPR1 SYT14 LSM2 HPGDS CSMD3 RGS20 LHX8 DCAF1 RASGRP4 DDX17 IFRD1 PRDM5 EIF4G1 SYT10 NIBAN2 PIGH CHTF8 HNRNPU YWHAG VRK2 ZC3H4 CYTH1 INAFM1 EIF4EBP1 OR5D16 WSB2 CLN3 GABRB1 MAST1 UGT2B28 GID8 ISL1 ADAM18 ABLIM2 BAZ2B NOP53 ID3 DACH1 CNTNAP4 LURAP1L NCAPD2 CCDC61 RRAD CADM4 TANC2 UBE2L3 TICAM1 VAV1 INSR DNM2 CAB39 RABGEF1 TFPI CCNY RHOC MAGI2 ZMYND11 UNC5D DCDC1 LMNTD1 TSBP1 MPV17 HDAC9 RBFOX2 TRIM27 FSIP2 SSR2 EAF2 TNNI3K SCD ZSCAN18 EEF1E1 PDE3A RBM8A AXL ZNF662 ODAM PIP5K1A FABP4 NLRP14 COQ7 PLPBP ABI2 PRDX1 AMPH TYW3 IMPG1 NHSL3 HLA-C TNKS2 CYP7B1 OR10A7 SLC25A18 SPR GALNTL6 TRIT1 OPCML ANKIB1 C19orf53 CALCR ZFYVE28 CXADR SLC16A1 COL5A2 ELF3 CXXC5 TLR6 MTCH2 CDH12 LRAT BMP3 GRWD1 ADCY2 SNRPE GRM3 UBB LUC7L3 USH2A C6 LRRIQ3 SATB1 CRISPLD1 PSMB2 APLF ARSB PPFIA2 GOLM1 RBM28 KAT7 RASA2 LETMD1 ESRRG AP3M2 RAD52 GLYAT CAVIN1 CCT4 REG3A MICAL3 EPB41L2 FBXO11 ATAD2B PLXNB1 ABCC4 S1PR5 PLRG1 ZNF430 RAB11FIP2 SYT4 MAML3 LAMB2 DPF3 NMRK1 WDTC1 DCAKD ZNF521 ADAMTS3 TTC6 ATXN1 CNTN5 FANCD2OS BAHD1 SNX8 CELF5 ARHGAP32 SLFN12 HTN3 PDE4A RAB6A CDH2 NR2E1 SCNN1B GMEB1 SCN2A ARPC1B CHRM2 ABCF1 ELK4 DENND2A MS4A3 H3C6 EIF2AK2 HTR1D CCL2 BAG6 RHBDL3 STRN TMPRSS11F MYG1 RFX2 USP10 NTNG1 UBE2E3 MATR3 RPL27 GRM8 ZNF331 SLC11A2 ELFN2 TAGLN3 OPN5 SEMA6B SLC17A5 EPHA5 UBTD2 CCDC7 ABTB2 SLC35F2 FAM20C ILF3 OGFOD3 CENATAC FGF2 BRINP3 KCNH1 GAP43 ABR TNRC6B OR12D3 SIRT4 MICB ANKS1B HTR1A ARHGAP35 OR5T2 DNAJC8 CLPTM1 SLC29A2 ROBO2 DAPK1 PDGFC CCDC39 PACSIN2 GP2 FGF14 ARHGEF18 LRATD2 OR13A1 LCE3C SLC2A9 MRC1 METTL18 TBL1XR1 PAK2 S1PR2 DAZAP1 RIMS2 RYR1 SGCZ TMEM219 CALCB FAM186A RNF13 MLIP HS6ST3 PHACTR4 GBP7 SYNPO2 PARP8 RAP2A CCDC88C CAPN2 PLEKHG5 RPL23 ARHGAP15 VWA8 NT5C PNRC1 LRP11 NUP88 LSAMP TAFA1 EYA1 ZNF385D PARS2 ASH1L ATP11A PCDH9 SLC6A15 CLIP1 SOX6 ADGRV1 FER1L6 CDK14 ENTPD4 BAZ1B OR4K17 ADGRL3 HMG20B ZYG11B CP PCLO PTGES3 ABI3BP MOB3A CASP1 HNRNPM LIPI IMPDH1 GABRA5 NMT2 SZRD1 KCNJ3 GPSM3 HOXD3 CFAP299 ZNF836 CDH19 CAPZB ZFR2 KRT6B SFI1 SH2B1 DIAPH3 CNNM3 MECR GALNT18 MCTP2 SNX5 ABHD18 KIAA0825 TECRL CADM2 MMP17 DEFB114 SGF29 TFEC SGTA NBPF8 RANGAP1 MDGA1 KCNT2 XKR4 CDH10 ROBO1 EIF3J MRTFA KRTAP19-3 CCSER1 SPAG16 THSD7A PTPN4 MGAT4C MED16 CCNDBP1 KCND2 TBCA TMOD1 SLCO4C1 CAP1 ARHGAP24 TNFRSF10C GPC6 TERB2 FOXK1 HMBS FAM110D EXOC6 GUCY1A2 ARL14EP NKAIN3 PARD3B BTN2A1 CCDC102B CTNNA2 DEFB119 RIMS1 AGBL2 GTF2IRD1 MRC2 TRPC6 TMEM232 SLIT1 RFX6 NRXN1 SLC35F1 FUT8 SPTBN4 MDM2 CATSPERT SNTB2 WBP1L DRC12 TMEM120B SLC1A5 NOL11 CLSTN1 HLA-F ASXL2 MRGPRX1 HSPA1B PEX14 GNMT COMP TGFA LRP1B BICD1

Column: 12860_2021_404_MOESM3_ESM.xlsx-DMGs_of_72h_VS_Control-Gene_Symbol
Caption: were detected to be differentially expressed, including 1045 up-regulated genes and 626 down-regulated genes (**Supplementary Table 2**)  Additional file 3: Supplementary Table 2
Genes (1074): PLCB1 GULP1 ZNF438 CAMK2G AXL CMC2 ESRRG UBE2E2 DRC11 CDC42BPA POTEC LRATD2 LGI1 AGAP2 INSL5 AGTR1 CNNM2 PRR13 IPCEF1 SYT14 SNRPN C6orf89 CCDC141 KSR1 TTLL1 KCNMB2 ZYG11B AGBL1 CCL2 ARHGAP35 MPPED1 EEF2K BMAL2 POP5 CCAR1 ADAMTS2 FUCA1 STAB2 ZC3H4 DMBX1 KCNJ3 SLC2A9 TTN LRRC27 BRD10 ZNF608 THSD7A BCAN DPF1 NTRK1 TMPRSS15 AUTS2 GRIK4 PDE3A OSBPL10 MYRFL LZTFL1 PXDC1 BAIAP3 TNK2 LOXL2 TBC1D4 DIP2B PDE1A ZPBP2 NYAP2 ANKRD50 FSHR PRKG1 MAPKAP1 NOLC1 LRBA CENATAC HHIPL1 TSKS SYK EMP1 CNGB3 STIL FLNC RBMS3 NTM ENOX1 GLUL CTNNA1 LIMCH1 LDAH SLC16A7 CDKAL1 GPBP1 SP3 ACO1 PCDH10 MERTK FGF14 ILF2 CCDC190 YPEL2 GABRA4 VWC2L NMRK2 XIRP2 ANO2 CTNNA2 RNF182 ADGRL3 SLC1A5 PAIP2B EIF3B RPL18 CNTNAP4 AP1G1 CEP350 CLCN6 GALNTL6 TRIM29 GPC6 EPB41L2 RCBTB1 EYA1 PRKAG2 PHGDH ELFN1 QDPR MORN1 RPLP0 BTNL2 PTPRD ANO4 LUM LOXL3 MYT1L SMARCC1 DNMT1 SEMA3E MAP7 GATA2 SHISA3 SNTA1 AP3M1 TRPS1 CELF1 MITF SIRT4 GJB6 LRCH3 TBL2 RIPK2 RNF4 TEC THADA KRT26 HAS3 H2BC18 POLH VAV3 HIP1 JMJD1C ZNF548 RGS5 CCT8 GRIA2 GNG2 CLSTN1 LUZP2 WSB2 CDH18 BTBD8 HOPX COL25A1 UGT8 LIPT2 USHBP1 ZNF350 ZEB2 CA8 GLIPR1L2 SDAD1 CCDC7 OPN5 CEMIP2 LPAR3 ARAP2 VWC2 DNHD1 SLCO4C1 OASL YWHAE FHIT SPATA19 OTX2 HNRNPU KLRC1 KCNJ5 GTF2IRD1 CEP85L DZIP1 ARID5B CALCR GMNC MYL1 ARID1A SLC26A1 XPNPEP1 SHB TMEM116 BARHL2 COL21A1 CEP170 PPARGC1A KAT6A HLCS INO80 ROBO1 C11orf71 IPO11 ACOT7 LSAMP ZBTB20 OR10A7 CTTNBP2 CD36 KRTAP15-1 SLFN5 UTP6 UCP1 DSE UGT2B7 ADAM18 PTPRN2 CDC45 RANGAP1 MCTP1 CIART KDM4C TNFRSF21 NCKAP5 ZBTB44 OTUD3 LSM2 WWP1 LALBA FHOD3 S1PR5 UCHL3 OR8J1 C2orf68 OR52E8 STAM RDX FAM50B NOX4 ST14 PKNOX2 NMNAT1 IRF8 RAD50 APLF KHDRBS2 XRN2 ZNF213 CADM2 POU2F3 ATP8A1 DNAJC8 WDR17 AUNIP NCAM2 TP63 LPAR1 AOAH ST3GAL3 HSPA1L TAGLN ARHGEF28 CYP27A1 ZNF880 MGAM MAN1C1 ETNK1 FEZ2 ACSS3 SH3GL2 BSND EPS8 VKORC1 OXGR1 ANO6 CYRIA PDGFRB MRGPRX1 GALNT9 ESPNL NXN DCN LSP1 KCNC2 PRKCE DECR2 CDH2 SDK2 SLITRK6 RBMXL2 CD164L2 GLIS3 TRMT6 ADAD1 C14orf93 TMEM178B BRMS1 RHBDD1 RCN3 POLG2 INAFM1 UNC13A CCT4 GBE1 MCM4 ALDH3B2 PLCXD3 KCNJ1 POU4F1 SPIRE1 PPP4R4 OPRM1 HDAC9 MED16 PLXDC1 AFMID HCAR1 ATP8A2 JAG2 SPAM1 DOP1B SFT2D2 EEA1 LRRTM4 DNMBP PKHD1 TAFA2 CMIP RNF138 KXD1 CLPTM1 CTSO DPP10 MAPK10 SWSAP1 COL12A1 SACK1F NRSN1 SRRM3 SDC2 NDUFV1 SAMTOR SPAG16 NOTCH4 GNAI3 REG3A FOXP1 RIC1 SOX5 ZNF784 KRT7 PTPN3 KIN SP4 PTPRO BMPR1B TRIM10 CFAP92 DDI2 LRAT FIBIN ANTXR1 NTNG1 MALRD1 HIVEP2 ARHGEF18 AMPH RGS14 HS6ST3 TMEM120B ZNF804B LIN7A TIGIT ADGRV1 CCK QTMAN ANP32A FOXK1 INO80D ACVR2A HAPLN1 RAB6C RPL23 BST2 THEMIS SKI SHANK2 RGS4 KRT74 CRCP CRIM1 TNIK AK9 FBXL17 NKAIN2 DLG2 COG5 HTATIP2 ST8SIA3 KCNJ16 TLCD5 STX7 GSDME CREB5 SLC16A1 ANO8 MAB21L3 PIGF GTF2A1 ATXN1 ARRB1 PTPRR DMTF1 EXT1 TCF4 FOXK2 SGPP2 ASPA TBC1D5 KAT7 GRIK2 EGF SPNS2 LTBP1 IFT57 SNTG2 PAPPA TBCA NAV2 LRRC20 SCNN1B TANC2 ZDHHC5 ZMAT4 SOFU1 CNTN5 EXOC4 SCN3A CLCN1 CREB1 S1PR2 MYC ADAMTS19 TUBA1A CES5A UTRN CNPY3 ATXN2L LMNTD1 CYTH1 LYST CSRNP3 NALF1 SLC2A3 PPP1R3A IL12RB2 TENM2 CDC37 BAG6 ANKS1B TAX1BP1 OR8H3 HNF4G DST NOS2 AGBL4 DCHS2 CMTM7 SRGAP1 CCDC110 PDE6H RFX2 ELMOD1 SERPINB6 LDLR RPS18 EPHA5 SBNO2 GTF2F2 DHX16 OR2A2 ENTHD1 ADAMTS3 LRTOMT IL15 PTPRZ1 NRCAM NUCB2 IGLON5 SLC9A9 ZFR2 DCC FGF1 RAPGEFL1 SYTL1 GMDS ZSCAN18 MVP ARSB PRR5 SHISA7 VSNL1 CPAMD8 GJD2 FNBP4 SLC7A8 AMBRA1 TTC28 CRISPLD1 GPR37 AGMO ROS1 PMM2 UTP11 INPP5B CCDC3 TSHZ3 PCGF2 RNF150 NXPH1 EIF3J ELAVL4 ACOXL MS4A6E FANCD2OS C12orf76 IRX4 MARVELD1 ATP5PB COL13A1 MYDGF IL4I1 MEIS2 KNL1 PARD3B BABAM2 MAGI2 RPL41 PID1 FAM216B NOP53 HTR1A ERC2 SSTR3 RELA LITAF CALHM4 TAGLN2 HSPA1B CDCA2 TRAPPC9 SHROOM3 TCF7L2 BCO1 OR13F1 NECAB1 SLC5A9 ROR1 STX8 SLC24A2 VANGL1 MGAT4C CPE SCAF8 CD274 ROBO2 NFKB1 CHST11 TM9SF2 TNXB PKP4 FGF12 EIF4G1 GALNT7 PTPRM CALCA FMN1 MS4A6A PDE4A RALYL KCNT1 ADAM10 LGR5 EHD4 SKIDA1 CXCL2 NGF PROX1 CACNA2D1 AFF3 RASSF3 CYTH2 MMP16 RCSD1 TAPBP MAP6 FCGRT FSIP2 SMUG1 CSMD3 BBC3 NEGR1 PDE11A ELL OR5V1 ZNF385B MCCC2 C19orf53 COMMD7 ERBB4 RFX4 MAP1LC3B CSDC2 XPO7 ARHGAP24 PAK6 GLCCI1 PEG10 OR10A4 BICD1 SEMA6A MMRN1 OR51B5 USH2A LDLRAD4 NEUROD1 PAPPA2 PDE4C IVD CCDC102B KIAA1549 ISL1 UNC13C CADPS2 OR5T2 RASSF8 ARHGAP15 IER3 CPA3 NEFL DCPS SAMD13 XYLT1 FER JARID2 COPRS RIMS2 ABCC5 NR2F1 PCDH9 BABAM1 ACVR1C NLGN1 NEK10 NCAM1 LMX1A PLAAT1 LRATD1 TERB2 IBA57 PCDH7 SLC22A5 SYN2 TTLL3 RASGEF1A PEX6 CIMAP1A LRP1B NIPAL3 GNAL OPCML CALB2 HVCN1 LIN28B CDH10 LPIN1 FBN1 CDH12 BTN2A1 NAALADL2 PDHA2 TH HECW2 SEMA3C CAVIN1 CCM2 TSPAN19 NIBAN2 BAG3 PRDM16 RHOT1 MMP2 DPM3 SLC35G5 TBC1D23 RBPMS GLG1 GTF3C6 TRIOBP EHMT2 VRK1 NADSYN1 ASAP2 PPA2 SDR16C5 RAI14 SORBS1 RAB3C ACYP2 SAMHD1 ARPP21 C1orf21 TBCD RAD51B SORCS3 FAM171B ASPG METTL25 ADGRB3 DYNC1I1 SH3RF1 RPS6KA2 THOC7 CHP2 KLC4 HMG20B MORC1 CFH GRIN2A SLC22A23 TFPI TPO OR6V1 IFNA8 NOP58 ADGRA1 CALCRL KIAA0825 DYTN PLEKHB1 WRAP53 TMPRSS11F PPP1R9A GNA14 GRID2 PDE4B MOB3A B3GALT4 SEMA6B CFAP91 TJP3 BCAS3 SORBS2 UNC80 KMT5B ZNRF1 SEMA6D SPATS2 LANCL2 MEF2C PACSIN2 OR4S1 EFHB SUMF2 KHDC1 TMEM232 GRIP1 MRE11 HMCN2 KCNH1 ZNF703 PKIB CBFA2T3 SLIT2 H1-3 SYT11 DLST GFI1 SELENOP KRT72 MTUS1 DNAJC16 DAOA TENM4 XKR4 PANK4 FAM110D SYNPO2 RGS20 EYS ADGRG6 ACSL6 BMPR2 SH2B1 HYAL4 BIRC3 UBR3 EPS15 MAP4K1 SPMIP7 IBSP TFAP2B UBXN7 VARS1 ADH1B GAPT MMP3 ZBTB41 CTDSP2 PLPBP KRTAP19-3 ELOVL2 ANK2 TECTB RICTOR LGR6 OR4K5 SPTBN1 UST CDIN1 TAP1 BRINP3 IL26 TMTC1 ITCH OR12D3 DOK6 CBLB FHIP1A VGLL3 PDE1C BID APOL4 HLA-DQB1 LY6G5C CNTNAP2 FRMD3 QPRT NOTCH3 KYNU TGFBR3 RASA3 NRXN1 AGTPBP1 UPP2 TMEM52 LRRC10 HECW1 ATRNL1 ETF1 STAMBPL1 MRPL1 INPP5F TYW1B ADCY9 UBASH3B ATP13A4 SVIL RORA ACSL3 PSTPIP2 GFRAL MAP2 DDX10 TPH2 OR8H1 KANSL2 SVOPL CFAP61 TNIP3 CFLAR TCF7L1 BLTP1 CATSPERT SLC25A19 SIK3 CCSER1 FAT4 SMARCD1 C7orf57 HMGN4 PDE4D P4HA1 CCDC9 PDE3B KCNK2 ZNF655 FAM186A PLK5 PGCKA1 TNR TTLL5 FRAS1 AIM2 RPL27 INSR GRXCR1 PTPN4 PPP2R2B EPHA3 PCLO CEP131 RBM28 SEL1L3 SF3A3 TSPAN8 RBFOX3 EPC2 ATP2A3 SH3RF2 PAQR7 MPO UGT2B17 HCN1 MMRN2 ACVR1B TIMM9 TECRL LAMP3 PKIA EIF4EBP1 GPC5 RFX6 MAP3K4 CCDC146 SLC4A10 ATP10A ITGB8 FAM81B IL11RA RPUSD3 BRI3BP CDH11 SNCA GUCA1B TERT DSCAML1 PTGES3 ITLN2 RNF212 MAST4 KCTD3 TRIM27 TREML2 FHAD1 METAP1 MCTP2 OR1L1 LSM6 GPR158 TEX2 ZNF212 OLFM4 SPINK5 KCNA7 GRIA4 PLCL2 RERG FAM241B GATA6 PDCD2L FSIP1 OMA1 KCNQ1 TICAM1 ANKRD30A CUX1 GBP7 ST6GALNAC3 ZNF684 LHX8 ARPC1B ELAPOR2 SEMA3A PRRC2A INPP4B EDIL3 PGLYRP4 FEZF2 TIA1 SRCIN1 CASP8 SWAP70 UBB PHF21B RAB5B JMJD8 DAPK2 CASP12 PRR14L RARRES1 JADE1 ESRRB TAS2R16 MICAL3 LOXHD1 RAP1GAP2 ARIH2 STPG2 SLC66A2 SORCS2 SPACA1 HMGCR SST COL9A1 PPFIA2 KIAA1217 WWOX ADCY8 COLGALT2 MDFIC C3 ILF3 CDC14A FTMT MAX MUC5B CHRNA6 ARB2A TNKS2 CFAP299 GIPC1 DDX60 SMG6 PCID2 GRM4 PITPNC1 IL6ST ABR REC114 CCDC61 MRGPRF PDE6B TESPA1 UBE2E3 SH3RF3 SNX8 SYNE2 SERTAD1 GLRA1 GTF2I EIF2AK1 TANGO6 ANGPT1 GPHN VAV1 TNFSF4 PCDH17 MRC1 OR8K1 SLC4A4 GNA13 NLRP1 WDTC1 MATK PBX1 LFNG SETDB2 FANCL DEFB125 SNX29

Column: 12860_2021_404_MOESM3_ESM.xlsx-DMGs_of_72h_VS_24h-Gene_Symbol
Caption: were detected to be differentially expressed, including 1045 up-regulated genes and 626 down-regulated genes (**Supplementary Table 2**)  Additional file 3: Supplementary Table 2
Genes (491): SETBP1 OR8J1 LRRC25 SPATA19 FOXP1 HHIPL1 GJB6 MAP2 TESPA1 GTF2F2 PKP4 PSMB8 ANK2 PANK4 TNR TBC1D5 MS4A3 ADAM12 ZBTB41 SMARCD1 GNAI3 JADE1 COL25A1 ZBTB20 DSE ERI2 OR5H14 ARID1A RERG RASGRP4 GTF2A1 FHOD3 ME3 XRN1 PRELP RGSL1 COQ3 SLC44A5 NELFA DYRK3 FTMT NARS2 CCDC148 COL5A2 MRGPRF CCT8L2 ITLN2 MEF2C RAD51B RPF2 ATP13A5 ATF2 LFNG TMEM17 CDKAL1 EEA1 FARP1 LYST SPTBN1 GPC5 NF1 LTBP1 ACADSB TBC1D23 LRRC32 THEMIS2 CA8 SPCS3 HTR3A TTC7A RDX DDAH2 MYO5C IBA57 DENND4B ADAD1 MPP4 GALR1 SEC23A SEL1L3 AHR BCAS3 TMPRSS15 SRGAP1 ASPA SDK2 SPON1 GPR19 PTPRO CD164L2 VSNL1 MMP16 ABCA13 RASGEF1A NFIB IRAK1BP1 NIPAL3 PAX9 C8orf34 EIF3B CKM CNTNAP2 CREBRF CYREN RERE TSBP1 PDE1C DSG2 AGPAT4 CACNA2D3 PLCB1 SERPINB6 SUPT3H FGF14 VWA8 COL4A2 SYTL2 TRANK1 GPX7 ARID1B MAP3K2 GABRG3 CUEDC1 GNA13 CDC14A TMEM245 MED24 FGF1 SPACA1 MCM4 DST AOAH ACADL NHLH2 RASSF8 SYN2 TGFBR3 METAP1 ANKRD30A BMP3 PALLD TNIP3 FAM184A MERTK CRYL1 LDLR MORN1 INPP4B KANK2 CBL MITF ITGBL1 GAL3ST2 SLC26A7 MARK3 CNNM2 ELFN2 COPRS RGS14 NCOA6 MAGI2 ARB2A CSMD3 HTR1B SLC17A5 GTF2IRD1 KRT12 KHDC1 LANCL2 SPINK5 GLB1L2 OGFOD3 ZEB2 SHANK2 GPATCH1 GABRA4 ST8SIA4 RHPN2 FMN1 CFAP92 ATPSCKMT FER ANKS1B PRKN AKAP9 PIGF SNTG2 EPS8 ZFYVE28 SH3RF3 NCAM1 IL6ST FXYD6 ZNF608 DMRT1 IGDCC3 SLC13A5 PRKG2 NAXE GTF2I MYT1L TREML2 LRRC66 CCL2 VSTM2L RPS6KA2 NOL10 NLGN1 HLA-DRB1 ZC3H3 TAX1BP1 CCR7 ZNF331 CAMTA1 SH3RF1 ROBO3 APP NOX4 NEUROD1 DPP6 C17orf67 MTO1 ZNF880 LRP8 CCDC88C COL16A1 SLC6A3 SPAG16 NOBOX MKI67 NOTCH3 CNTNAP4 ZNF770 DMTF1 FCHSD2 LASP1 PRAMEF4 XPO7 KIN SLITRK5 CORO1C SRRM3 DUSP10 COMP CPNE7 QPCT SLX9 SORCS2 EXOC4 MUC5B ROCK2 CBX3 SNCA GALNT7 TMEM219 LRCH3 PLCD1 TMEM87B POU2F3 PTPN4 SVIL PTPN3 SPAM1 PTPRM RCBTB1 MAPK4 KIAA0825 OASL IL16 DLG2 MYO3A TNFRSF8 MICB ATP2A3 NLRP14 FNDC3A PDE4B TRIM29 PTGDR CREB1 LIMCH1 GLIS1 NRXN1 COG5 FEZ2 USP28 GOLGA8K NADSYN1 C6orf58 GBE1 P3H2 ANKRD55 HNRNPA0 SCUBE3 PSMB2 SLC26A1 SGPP2 SGIP1 ZNF438 ST3GAL1 CAPG GSG1L LOXL3 MAP6 SETDB2 LHFPL3 R3HDM4 CXCL6 PBX1 MOB3C DRC11 ASXL2 LHPP ABLIM3 TNFRSF1B CPA3 SOX5 ZSCAN18 ABI2 RFX4 LHFPL4 PACS1 KMT5B PDE1B KCTD16 ANTXR1 ZCCHC7 PLCL1 PNPLA1 CDH12 SULT1C3 TPK1 RABGAP1L FAM216B ERC2 SLCO5A1 TRAK1 TMC1 ADAMTS3 ALDH3B2 PBX4 PHC2 COL13A1 RIMS2 DCHS2 UCP1 SMOC2 PRKAG2 NOTCH4 FMO1 ACCSL SLC29A2 OLFM1 RALBP1 RHBDD1 HDAC9 CCDC102B ACSS3 ZZEF1 PCID2 DCDC2 ITPKB ARHGAP35 GPN1 TANC1 LRRN2 RSF1 AP3B1 ZNF212 ATXN1 GTF3C5 ESRRG KIAA1549 PCDHB15 HECW2 KSR1 APLF CDK6 EPS15 ZMAT4 FAM194C PKHD1 DTNA RGS12 KCNA3 NGF C1orf87 MYC KLRG2 SCN2A CPE HYAL4 SNX8 BID MAP7 GPSM3 PAPPA FGF2 RICTOR TEX261 ACOX3 TMF1 KIDINS220 OR6N2 NEDD4L CALCA COLGALT2 LMNTD1 EMP1 CHGA POU4F1 SEMA6A LGR6 MMP17 CCNY SFI1 SEMA3G OR6V1 UCHL3 MYL1 SNRPN MAP1LC3B FGF20 CCSER1 PPP1R12B RBFOX2 SLC30A8 LZTFL1 METTL18 HNRNPF CNGB3 FUT9 LRCH1 CCDC3 KDM2A PENK NCF2 KIAA1217 SP4 PID1 GRIN2A EIF2AK2 MAP3K4 EDIL3 FAM184B FURIN TAGLN TEX29 ARK2N ITGB8 CIMAP1A AOPEP LRRC27 CALB2 SPEN CIB4 XPNPEP1 ZNF582 PXDC1 GPR179 GRM8 MGAT4C CPS1 GPR176 PIWIL3 HSPH1 PHF21A MYRFL LRATD1 OSGIN2 SYT1 ABLIM2 TMEM196 DISP1 OR10A4 PDE6H IFNGR2 TTLL5 PTPN13 NSRP1 TMEM26 TMEM178B IL4I1 CD302 DNMBP UST ATP10A ADH1B FLNC ZC3H12D ROBO2

Column: 12860_2021_404_MOESM3_ESM.xlsx-DEGs_of_24h_VS_Control-ID
Caption: were detected to be differentially expressed, including 1045 up-regulated genes and 626 down-regulated genes (**Supplementary Table 2**)  Additional file 3: Supplementary Table 2
Genes (121): GAREM2 ZFP36 KCTD6 SPRY2 CDH4 CITED2 ITPRIP SLC7A11 HHIP CA9 SYTL2 PID1 PCDH1 DDIT4 VLDLR SLC6A9 GAB2 ATF3 CST1 DIRAS3 NR4A2 TM4SF1 SEL1L3 NUPR1 ANKRD1 IGFN1 CXCL2 JDP2 FOS IL6 C10orf105 SLC26A1 NIBAN1 EMP1 HRK PCK2 SDR16C5 DPYSL3 CXCL12 CUX2 SH3KBP1 BMP6 KIF21B PLCB1 LSAMP PSAT1 NAV3 EGR3 KLF4 ATP2B4 COL5A3 ADAMTS1 CSRNP1 INHBE CORO2B CREB5 FOXQ1 ABCG1 GYPC TIMP4 SLC10A3 CLDN1 PTGER4 CXCL8 CTH EGR1 HMCN1 ADGRD1 SESN2 JUNB LPXN FRMD3 TUBE1 PDCD1LG2 ZNF264 NFKBIZ NGFR ZNF608 JUN CCND2 EDN1 TBX2 EGR2 GADD45B LYPD1 CCL2 CSF3 GDF15 TM6SF1 DUSP1 S1PR1 GABRA2 TCIM PRDM2 UNC5C GADD45A TMEM132E FOSB ADRB2 TNC MPZL1 DUSP5 TSC22D3 ALOXE3 LCN2 RASD1 ALDH1L2 MFAP3L TNFRSF11B FST TMEM154 RHOQ CXCL3 HBEGF RND3 NCKAP5 CD274 OSR2 TMEM156 ST6GALNAC3 ACTG2

Column: 12860_2021_404_MOESM3_ESM.xlsx-DEGs_of_24h_VS_Control-Gene_Symbol
Caption: were detected to be differentially expressed, including 1045 up-regulated genes and 626 down-regulated genes (**Supplementary Table 2**)  Additional file 3: Supplementary Table 2
Genes (134): CCND2 CDH4 FOS GAB2 ZNF793 JUNB CXCL2 NCKAP5 SPRY2 BMP6 HBEGF SLC7A11 GADD45B TBX2 CNTD1 TSC22D3 TM6SF1 CD274 TUBE1 FRMD3 NGFR ADAMTS1 TFPI2 SYTL2 MFAP3L TMEM154 ST6GALNAC3 RHOQ UNC5C KLF4 EGR1 CST1 SESN2 LPXN ZFP36 ACTG2 SDR16C5 FST FSD1L EREG GAREM2 CA9 CXCL3 CITED2 EGR3 HRK JDP2 CUX2 DUSP1 ANKRD1 RND3 ATP2B4 CLDN1 PTGS2 ITPRIP CCL2 TNC ADGRD1 SEL1L3 APPL1 PDCD1LG2 ALDH1L2 EGR2 NFKBIZ SLC26A1 IGFN1 C10orf105 SH3KBP1 HMCN1 NR4A2 PTGER4 INHBE LONRF3 CXCL12 SLC6A9 TMEM132E VLDLR PSAT1 GDF15 TCIM TIMP4 NUPR1 CREB5 ADRB2 CSF3 EMP1 KIF21B DIRAS3 GYPC FOXQ1 GADD45A PCDH1 PLCB1 DPYSL3 IL6 NAV3 OSR2 COL5A3 LYPD1 ATF3 JUN FOSB PCK2 CXCL8 TNFRSF11B DUSP5 GABRA2 ABCG1 EDN1 MPZL1 LCN2 DDIT4 PRDM2 CTH S1PR1 SLC16A6 HHIP ZNF264 TNFRSF9 TM4SF1 CORO2B SCG2 NIBAN1 ZNF608 ULBP1 KCTD6 ALOXE3 SLC10A3 LSAMP RASD1 PID1 TMEM156 ADAM12 CSRNP1

Column: 12860_2021_404_MOESM3_ESM.xlsx-DEGs_of_72h_VS_Control-ID
Caption: were detected to be differentially expressed, including 1045 up-regulated genes and 626 down-regulated genes (**Supplementary Table 2**)  Additional file 3: Supplementary Table 2
Genes (937): GFER GCNA PRSS3 BMP6 PORCN TGFBI KCNN4 SAMD9 RUVBL1 PLA2G7 COL5A1 NTM HAPLN3 ZNF613 PITPNC1 FOS DKK3 SKIDA1 ITM2C SHISA2 HLA-DQB1 TRMT1 SDC3 HOXB8 MRC2 ARID5B EMILIN1 F13A1 CENPO PFDN2 NYNRIN SCG5 PDCD1LG2 MRPL32 AP3B2 TMEM40 TEF C10orf143 AUP1 HSPA2 H4C8 EPHB1 ETS2 PLEKHG1 LPXN CDCP1 PCMTD1 TMEM171 FLI1 MRPL10 PTRH2 IL15 MATN2 NOLC1 KICS2 ZCCHC4 BAMBI PHLDA1 BYSL SLIT2 MYL5 RPL35 DUSP19 PKP3 CLGN CDH24 COL18A1 NREP ZNF614 COA7 RIN1 TTYH3 AFG2B APCDD1L THAP3 FSTL4 COL4A2 KDR SCN3B ASB2 TMEM184A FBLN7 NCF2 CTU1 ANOS1 KLHL24 CEACAM1 PCDHB11 NUAK2 SLC25A19 SH3RF1 GEM TBX20 TMEM147 SEMA3A PNO1 DPH5 ABCA1 ALPK1 DMRT2 IL11 YJU2 CLIP3 ABRAXAS2 GRIK3 ALPL MYOM1 ZNF667 RPUSD2 EXOSC5 SPNS2 PPRC1 NOVA2 MEGF9 SMOX TSR1 FDCSP SRM SDSL GORASP1 NKX2-5 RECK SLC14A1 PRAG1 SCN4B C1QTNF2 CLUH JDP2 FRRS1 PHF24 MMP11 YPEL2 IQCH PTCH1 SLC7A2 ACTR3B IL33 CCDC174 C3 SMYD5 CDKN2C MAT1A USP36 MARCKS KCTD12 BMP4 NRG1 NEBL ESRP1 NEK11 RPL6 ZSCAN21 ADARB2 MMP1 TNFRSF11B ADTRP GCNT2 APOL6 WDR43 ITGAV SLC17A5 IGFBP3 CALU EIF3D PCDHB6 TENM2 SH3GL2 SLC22A4 DIRAS3 EOMES CCDC71 TMEM35A GBP1 LDAF1 SLC39A10 NOP16 ARFRP1 BRIX1 PLAAT4 PTCD2 ALAD LOC102724560 PIR CR2 TAGLN3 COL11A2 NEFH BOP1 CHCHD4 FRMD6 KCNMB4 PLA2R1 BRWD3 ALOX5AP RPS26 SYNE1 PCYOX1L PAK1IP1 ABCG2 GLI1 CSF3 PLSCR4 POMZP3 SEL1L3 TIPARP ABL2 KCNJ11 ZFPM2 FGF13 MRPL17 AARS1 PHF5A LASP1NB TRIL DDRGK1 SMAD7 CD82 PCYT2 KHDRBS3 CYP39A1 NPY1R GNL3 ADAMTS5 MED11 ANKRD30B SLC40A1 TNFSF15 MISP LIAS WNT6 LY96 GPC3 AKAP5 ZNF461 LRRC17 C19orf44 NRTN IMPDH2 ID2 SLC6A15 PLEKHB1 CALCOCO1 NIBAN1 TRAF1 INSYN2B PPP1R15A MAGED1 IDH1 PSCA SV2A BEST1 TSEN2 RAB7B RASGRP1 XKR6 SORCS3 RAC3 SNW1 RPN2 RHOB WDR93 RUNDC3B CPLX1 ALG1L2 FAXDC2 PSAT1 CDT1 SLC16A8 TLR3 ZNF501 HCAR1 AVPI1 RRP12 CDKN2B RBP1 MCTP2 GPAT3 PROS1 SH3BP4 TTYH2 PEF1 TXNIP TRMT61A H4C15 ATP2A3 RARRES1 FAM86B2 SBSN PDE4B JPH1 TCHH EEF2KMT UTP4 DDX21 LAMC2 MEFV LGI3 PDZD7 IL24 THAP1 DUSP4 LIMA1 UBFD1 RELN ZIC2 C10orf105 PAK3 PURG LAPTM5 WARS2 CGNL1 RAPGEF3 LENG1 SYP KRT18 NFKBIB KIAA1755 SLC7A7 PCDH18 IFIH1 MXD4 ZNF473 DLL3 CACNA1I TSSK6 CYTH1 TNFRSF12A DDX31 DHRS7B DDIT4 PTPRR FJX1 LYAR LDLRAD4 ICMT RTKN2 ATF7IP2 COL5A3 CPE H4C14 CCDC78 DENND2C PDE5A CSF2 SH2D2A NCKAP5 PLA2G4A IBA57 SERPINE2 LCN2 RGS9 VEPH1 MYBBP1A AIMP2 RAB9B FOSL1 HBEGF OTUB2 RNF181 UFSP1 BDH1 ADGRA2 HLA-DRB1 USE1 LAMP3 SLC6A6 KLHL21 EIF3E TMOD1 COL4A1 MST1R WDR86 ADARB1 HOXD13 ANXA2R FOXO4 ARHGAP29 ADM CDK6 ZNF844 ENC1 RPF2 GDNF OSBP2 TMEM52B TOE1 SH3RF2 SPHK1 ADAMTS8 ZNF804A GPR158 JAG1 NOP14 ATOX1 ATF3 CCDC137 MRM1 PSG4 B3GALT1 ADAMTS17 GADD45GIP1 ATP5MC1 MRPS18B HAS2 PTGFRN BICDL1 HMCN1 DDX20 IL6 RCAN2 CFAP65 TRIM67 TMEM170B SPEF1 ATP8A2 IRS1 FBXO27 NT5C TRIM69 AKIRIN2 MIMS2 NAT9 PDSS1 IMP4 DEPTOR COBL DCTPP1 CEP162 ZC3HC1 BNIP1 CD1D MRPL36 PUM3 GRIP1 SYT5 PTGER2 H2AC25 WNT2B IL1A DRD2 PLXDC2 DRAM1 SEC11C SPOCK1 TMEM263 AOX1 COL1A1 SURF2 ZNF425 FARSB DNTTIP1 TRMT44 DOK3 CLIC4 TP53INP1 LETM2 CBR3 SNAP25 ALDH6A1 SNU13 PKNOX2 TTC3 DDHD2 SSUH2 CDS1 CBX6 TLCD2 CIART HFM1 MSC PCDHB5 CCDC117 ANXA10 GABBR2 CASP1 TTLL7 RPS15 NR3C1 PAX8 DOCK2 RNF25 IGSF3 KLHDC7B ARID3B KIAA0232 LENG9 BDNF LOXL3 RUNDC1 RIC3 SDC2 FOXN4 NIFK DPF3 CDH10 PLEKHH2 SFXN4 CCN3 SCD ZMAT4 ZC3H6 DMKN NR4A3 PPARGC1B MFGE8 SNAI2 VASH2 FBXO32 THBS4 F3 KDELR3 CCN2 RAMP2 HSD17B14 RDH10 CD4 ZNF280C PAX5 NECAB1 MRPS34 PLEKHH3 PDE6C PPP2R2A PES1 NLRP3 DNAJC12 MAML2 YPEL1 RRP9 ADAMTS1 NOG TMCC2 ZNF593 AEN ZNF526 RPP40 LOXL1 LDLRAP1 NES TRIM9 KRTAP1-5 COA4 OLFML2B LXN PDE7B MAP7 DAND5 ISLR2 FZD10 GPCPD1 AJAP1 ARK2C RSPH9 EXPH5 MESP1 SH3BP2 GLT8D2 ZBED8L RIMS3 ZNF426 COL15A1 NSRP1 RHBG INSIG2 SCNN1A DACT1 SORT1 KLF15 REEP1 SCG3 TM4SF1 RGL1 MRPL58 UQCC6 ZNF239 HDAC9 NGF GPATCH4 SHANK2 H2AC6 WDTC1 MRPL24 C1QL4 RGS20 NUPR1 FCMR KCNK5 TATDN1 XAF1 FANCF RHOBTB3 SMPDL3B DSCAM SLC27A2 AASS DOCK8 ANGPTL4 SUN3 ALKBH1 DTWD1 VCAM1 CCNG2 RPL12 PUSL1 NXPE3 PDGFRB ZBTB38 PCYT1B ELAPOR1 PKD1L1 VWA1 CEMIP ALDH1L2 MGLL CCL2 BMF UTP20 B4GAT1 TERT RCAN3 SLIT3 HYDIN MOK FXYD5 APLN SLC25A23 ADAMTS2 TCIM RAB26 ANKRD33B DPYSL2 KIF21B FSTL1 ZNF699 SYT12 LOX TOMM34 ZNF561 LBH YPEL3 SLC6A11 TIGD6 EIF4B SAMD14 LRATD2 ZMYND15 BCAT1 MAMDC2 MEST RASSF10 PPIF SHC4 SLC26A1 ASB1 CCDC86 ZNF317 PDCD4 SMARCA2 NALF2 TMEM11 DISP3 SMAD6 TTLL1 POLR3D PCSK1 ZC3H8 PCK2 SIRT6 RNF152 ST6GALNAC3 FERMT1 ITPRIP STARD13 ZNHIT2 YDJC TMT1B SMIM14 NFXL1 CHGB B4GALT1 RYR2 STAC2 STARD4 HGSNAT SUOX RP1L1 SLC4A7 DOCK4 FZD8 SERPIND1 MYOF STOML2 SCPEP1 PLCB2 XDH ZNF627 RXYLT1 CKMT1A GPC4 CBS NKRF BTN3A1 VLDLR ACHE MPZL1 NEDD9 KCNS3 LLGL2 ZNF485 PLTP FBLN5 MAPK8IP2 CALD1 HSF2BP ZNF566 SLC1A4 JUNB ADAMTSL3 ADAMTS9 PCSK9 C8orf33 NRP2 ALOXE3 ZNF260 NOC4L EXOSC4 CMKLR2 ADAMTS6 CCNG1 IQCN PRDM1 TMT1A ZNF416 IL1B NR1D1 INTS6L SLC12A6 MRPS2 RGS2 MRPL45 SRFBP1 CSDC2 PRMT3 AMTN DNER PCDHB13 NXPH4 CASTOR2 EML6 ITPR1 UTP14A NRCAM NLE1 ZCWPW1 SLC1A1 C4orf33 COL8A2 B2M PRELID2 EGR1 TXN UNC5C SLCO5A1 TLE2 DDR2 SLC7A11 PDGFD UBXN8 RPL23A C6orf89 WDR3 CREB5 CABP1 NLRP1 ARHGEF6 NTSR1 LCMT2 FOXQ1 GBP4 IL1R1 ZNF14 OLR1 CYS1 SPARC PUF60 BTBD8 CFAP54 MAST4 RABEPK DCHS1 MBTPS1 EFCAB6 GNPTAB KCNAB2 EDIL3 IFI44 CA13 SLITRK6 COQ5 NOB1 CCDC80 GTPBP4 ABCB1 SLC6A9 NTRK3 TMEM130 PWP2 EFNB3 RRP1 ADGRE2 ARC GLMP TRIB2 SNN NAA15 NEDD4L STX1A FBXO2 VILL MRTO4 ARRDC4 NIPSNAP3A CKMT1B FOSB UCP3 SERINC1 GRIK5 KBTBD8 MOCS3 BBS12 SLC2A5 PTP4A1 NEURL3 NPAS2 INA ZPR1 SPATA17 PIK3AP1 GJA3 HK2 PDRG1 CD74 ACOX2 CAMKV OLFML2A QSOX1 GAL GRAMD1B THG1L HGH1 INHBE PHGDH MYOCD CD14 PDZRN3 MPP4 LMOD1 COXFA4L2 SYTL4 SLC2A12 APAF1 HCN1 PBXIP1 RTL8C COL4A6 ABI3BP MITF CDH5 KARS1 COL5A2 SMAD9 AR MED18 TOP2A NMNAT2 GPX8 GATA3 GRN NIP7 MMP7 GABRB3 MIX23 BOC NR0B1 DNAJC22 NIPSNAP3B GNG7 ABHD17C LRP1 ZNF483 S1PR1 FBXO28 ERAP2 CCDC87 SLC24A4 CD207 FNIP2 FTSJ1 CDH22 PHEX ARL4C STAT2 PRMT5 SLC13A5 STEAP2 MARS2 C1orf74 CTSA RSPO3 PTPRO TFAP2C RAB6B SH3BGR CTSO FARS2 NAV3 SLC7A6OS MRPS18A IGFBP5 NDUFAF8 DOK6 GFRA1 CALHM5 IL6R IFIT1 TM6SF1 SAMD9L CCDC28A SPATA18 IL34 DHRS2 METAP1D CCBE1 RASSF1 TMEM132B HS3ST1 ATOH8
